Source: Rummagene, which extracts columns of genes from supplementary tables. Genes are given as human symbols even where the study used another organism, and not in the table's order.

Genes (104): H2AX RHOBTB1 CCNG1 CLOCK TGM1 DOCK5 SERPINE1 KLF13 CBX7 KLF11 LDLR CSH1 NDRG1 KLF9 DNMT3A ADORA2B NFIX VDR MDM2 HIPK3 MXD1 GFAP IGF2 BAX INSIG1 ZEB1 RPS7 TGFBR2 IRF7 NFAT5 HMOX1 IL1B CTSS WASF3 FOS WNT3A PLAU ESM1 OSBPL2 ONECUT2 ZFPM2 ATF3 ATXN1 IGFBP1 GSTP1 SEMA6B HBB CYP24A1 SLC1A4 FDPS TAP1 BCL2 ANXA1 SOCS5 FOXO1 NR3C2 MCL1 FN1 IRF1 CBS ERBB2 FOSL1 ARID4B RARG ERC1 CYP3A4 SOX4 TET1 CD44 MMP13 PPARA KCNQ2 SNAP23 MAP7D1 TP53 SLC7A1 BMPR2 ISCU CREB5 MSMO1 CDKN1A TNFAIP3 PEA15 IGF1R TGFB1 MAP3K10 BCL3 TMSB15A G6PC1 CASP8 RANBP3 PTGS2 KREMEN1 ISG15 TGFBR3 CXCR4 UBE2I PDE2A CSRNP3 ADARB1 GADD45A CASP1 MYO5A TGFBR1
Column: Table_2.XLSX-Table_S2_1-_all_FR-experimental-target
Caption: these networks is presented with human gene symbols. All TFmiR outputs are included within **Supplementary Table 2**  Click here for additional data file

Genes (51): PDE10A TNFAIP3 MYO5A MAP4 PAX5 PUM2 AGAP3 DNMT3A ATXN1 ATP13A3 NFAT5 ANO8 LIFR SLC25A22 PLXNA2 VDR MAP3K10 DAB2IP WWC1 NAV1 ADAMTSL3 HIPK3 SNX13 ARID4B MAFK FAT3 RARG NFIX KLF13 DOCK5 GRB10 OSBPL2 SCN8A SLC12A5 CRIM1 WDFY3 BMPR2 SLC7A1 ONECUT2 TGFBR3 MAN2A1 PBX1 TLL1 DOCK4 SH3PXD2A FERMT2 FOXO1 LYST IGF2R DUSP10 SEMA6B
Column: Table_2.XLSX-Table_S2_2-BDE-47-exp_predic-target
Caption: these networks is presented with human gene symbols. All TFmiR outputs are included within **Supplementary Table 2**  Click here for additional data file

Genes (174): BCL3 MDM2 STXBP1 PPARA FOXN3 SLC9A1 ERBB2 PDE10A DGKG LIPE OSBPL6 FMNL2 PAPPA AGT SLC25A37 SLC12A5 DOT1L HIVEP2 HIPK3 CASP8 RIMS3 PDE8B ZNF362 DOCK5 RXRA ELMO1 RBL2 ASNS GLCE SESN2 EBF1 PALM2AKAP2 CCNG1 NR6A1 XYLT1 ZEB1 MGAT3 IGF2R TLCD5 SEMA6B PLXNA2 TINAGL1 PPP1R9A MAN2A1 KREMEN1 CYP24A1 MAMDC2 TNS1 ATP13A3 TBC1D22B KIAA1549 SLC5A5 BDKRB1 PEA15 CREB5 LIFR NDRG1 PUM2 POLR3D MAP7D1 FOS SLC5A6 MATN1 LMO3 CSH1 FREM2 MAP4 ANXA2 KCNH5 GRB10 GRAMD1B IRF3 OTUD7B FOXQ1 RARG TP53 ZBTB43 MAT2A NR3C2 SLC7A1 ONECUT2 CASP1 APOLD1 SLC19A2 OSBPL2 ANO8 SH2B3 DUSP10 DNMT3A SH3PXD2A TMEM64 ADAMTSL3 TNFAIP3 BMPR2 SOX4 AGXT SLITRK5 TOP1 GFAP ZBTB38 SNAP23 FN1 GIPC1 ISG15 MMP13 IL6ST TGFBR3 HGF SAMD4A ACER2 CBX7 ADARB1 NFIC NT5DC3 ELOVL4 DOCK4 ZFPM2 SERPINE1 LCOR PAX5 ADORA2B NFAT5 ANKRD52 CDC42BPA GADD45A PRTG RBMS1 RPS6KA5 KLHL13 ITGA2 SLC23A2 CD44 MAP3K10 ATF3 CAMK2N1 PPP1R14C FHIP1A SOCS3 ATXN1 CDKN1A CRIM1 GPD2 IGFBP1 PRKAA2 TGFBR1 SLC16A9 WASF3 FERMT2 BBX MAGI3 PBX3 FOSL1 ISCU CCNG2 KCNQ2 CACNA1A FABP1 TBC1D9B TET1 SNX13 KCNH8 TG MYO5A FOSL2 PTGDS ARID4B MMP9 FAM20C BAX VDR TLL1 TNFRSF1B CCDC120 PDE4D
Column: Table_2.XLSX-Table_S2_3-TDBPP-exp_predic-target
Caption: these networks is presented with human gene symbols. All TFmiR outputs are included within **Supplementary Table 2**  Click here for additional data file

Genes (51): PUM2 ANKRD52 PDE2A LIFR VDR SLC7A1 HIPK3 PLXNA2 RPS6KA5 SLC12A5 TBC1D9B ATXN1 XYLT1 RBMS1 AGAP3 MAN2A1 DOCK4 PBX1 GRB10 SLC5A6 SH3PXD2A CCDC120 DIP2B MAP3K10 HIVEP2 DOCK5 DNMT3A SEMA6B PIP4K2A RARG MYO5A TNFAIP3 MXD1 DUSP10 KIAA1549 FMNL2 APBB3 PDE4D ATP13A3 NFAT5 MAGI3 WWC1 KREMEN1 CYP3A4 CLOCK NAV1 PALM2AKAP2 BMPR2 ANXA1 ARID4B OSBPL2
Column: Table_2.XLSX-Table_S2_4-TPP-exp_predic-target
Caption: these networks is presented with human gene symbols. All TFmiR outputs are included within **Supplementary Table 2**  Click here for additional data file

Genes (194): BMPR2 TGFBR1 ABHD6 ELOVL4 NT5DC3 SH3PXD2A ADAM12 INSR GIPC1 PDE4D PPP1R15B MYO5A SLC25A22 DAB2IP APBB3 DOCK5 MSMO1 LMTK1 ASNS DNMT3A ELOVL5 KIAA1549 DIP2B PRKCA PRR5L CSRNP3 WNT10A STC1 G6PC1 SLC7A1 SEMA3A SAMD4A FAT3 OTUD7B SLC6A15 RNF217 APBB2 WNT3A WASF3 PAPPA TMEM63B KLHL13 SEC22B ERBB2 ZNF704 PAX5 DOCK4 NAV1 SLC19A2 HIGD1A LMLN TLCD5 ATP1A1 MXD1 BCAT1 ABI1 FOSL1 PTDSS1 CHAC1 PIP4K2A IRF3 PDE2A FABP1 GPC3 CXCR4 PPARA ERC1 SLC41A2 PRTG SLC5A6 MATN1 TET1 SOCS3 OSBPL6 LCOR HIPK3 TG MRC2 NR3C2 BCL2 RANBP3 KLF11 FERMT2 KREMEN1 CPEB3 SLC48A1 ONECUT2 MAT2A STX3 CCDC120 ANXA1 SH2B3 SLC6A8 BCL3 MRTFB TLL1 GRB10 NFE2L1 CRIM1 CBX7 TOP1 RNF182 PLXNA2 IRF7 ADAMTS8 FOXQ1 SCN8A MAGI3 ATP13A3 VWF FHIP1A FOXO1 WWC1 ARID4B MMP24 FKBP5 ANTXR1 XYLT1 CBS DOT1L SLC25A37 DUSP10 TMEM64 MAFG VDR PUM2 ZEB1 LIFR SOCS5 RBMS1 IGFBP1 ZNF365 SLC23A2 ESM1 KLF7 TMEM132B ATP2B1 MAP4 AMOTL1 DAAM2 ITGA2 SRGAP3 TGM1 REEP1 ATXN1 FASN CLOCK PALM2AKAP2 PPP1R9A SPOCK1 TNS1 LRCH2 SLC1A4 STXBP1 BDP1 FDPS VIP ISG15 CCDC88A FOXN3 OSBPL2 HMBOX1 MICAL3 HMOX1 KLHL29 SCD BBX MBL2 RARG ADCY1 AGAP3 TNFAIP3 ATF3 HOXD1 ADARB1 MAP3K10 NR6A1 IGF2R EVI5L PBX1 SEMA6B TGFBR3 KLF13 ANKRD52 TFRC INSIG1 OAT MAFK CDC42BPA TNFRSF1B IGF1R ST6GALNAC4 NFAT5 TMEM170B
Column: Table_2.XLSX-Table_S2_5-TiBP-exp_predic-target
Caption: these networks is presented with human gene symbols. All TFmiR outputs are included within **Supplementary Table 2**  Click here for additional data file

Genes (170): SRGAP3 ISG15 DIP2B IL6ST MKNK2 GRB10 ATP2B1 PDE10A AGAP3 MSMO1 PPP1R15B NFAT5 DNMT3A PAX5 TET1 PFKFB3 KLF11 MAP3K13 FOSL1 ELOVL5 BCL3 IL1B PTGS2 ZNF704 FOS ESM1 DUSP10 ADARB1 MMP24 FNBP1 XYLT1 CBX7 HIVEP2 TOP1 SLC23A2 ADAM12 LRRC58 FASN CYP3A4 STC2 SESN2 FOXN3 ITGA4 FOXQ1 MAT2A SLC41A1 SBNO2 TNFAIP3 ATF3 ITGA2 ZNF365 BMPR2 SLC1A4 TNS1 PTPN21 ITCH ZNFX1 RHOBTB1 SLC6A8 SLC25A37 INSIG1 HIPK3 PLXNB2 OSBPL2 RNF182 ATG2B OTUD7B ZEB1 RARG MAP3K2 CYP26A1 PI15 HIGD1A WNT3A SLC7A1 SOCS3 BDP1 ANKRD52 IRF1 BAG3 SERPINE1 KCNH5 LDLR ST6GALNAC4 MAGI3 LCOR CCDC88A TMEM64 PDE4D MAFK MAP3K10 RHOU DOCK4 PPP1R9A ONECUT2 TAGAP MAP7D1 SH3PXD2A ABCB9 ANO8 DHRS3 PDE8B SLC5A6 GIPC1 KIAA1549 ATP13A3 WWC1 TIMP2 FMNL2 SQSTM1 LIFR SEMA6B PBX1 DOCK5 ACER2 TGFB1 PIP4K2C APBB3 PTGDS TAP1 SLC12A5 WASF3 TGM1 CREB5 MAN2A1 TBC1D22B CXCR4 SEC22B MYO5A VDR TPPP3 ARID4B IQSEC1 CSRNP3 KREMEN1 PLXNA2 SNX13 GTPBP1 TMEM63B SLC16A9 NAV1 FOSL2 MXD1 ATXN1 TGFBR1 TBC1D9B ENPP4 REEP1 NR6A1 PALM2AKAP2 SPOCK1 TLCD5 CD44 RPS6KA5 CDC42BPA PLAU FHIP1A ELOVL4 ADAMTSL3 ADAMTS8 CCDC120 ISM2 IRF7 TGFBR2 ARR3 SH2B3 SNAP23 IGFBP1 IGF2R PRTG
Column: Table_2.XLSX-Table_S2_6-IPP-exp_predic-target
Caption: these networks is presented with human gene symbols. All TFmiR outputs are included within **Supplementary Table 2**  Click here for additional data file

Genes (80): CREB5 SLC25A37 LIFR CYP3A4 CDKAL1 NME1 SOCS3 FOSL1 HBB TOMM20 ATXN1 EIF1AD SPATS2 TBC1D9B CD44 PDE8B DOCK4 FOSL2 PTGDS KREMEN1 SNAP23 ANXA2 MCL1 TAP1 IGFBP1 DOCK5 UBE2I FKBP5 CLDN1 H2AX CEBPB DUSP10 RNF7 ELOVL4 MAN2A1 CDC42BPA XYLT1 IL1B RIMS3 STX3 STXBP1 FKBP3 RPS7 MAT2A FHIP1A TMEM132B KLF9 NDUFS4 HMGCR HMOX1 ANKRD52 IGF2 FOS NR6A1 CBX7 CTSS TMSB15A OSBPL2 TET1 IRF7 SLC16A9 CSH1 SLC5A6 COX5A MYCBP SERPINE1 ISG15 BCL3 PLEK GSTP1 GEMIN7 FN1 SESN2 MMP13 CCDC88A VDR ESM1 ST3GAL3 ARHGAP23 POLR2D
Column: Table_2.XLSX-Table_S2_7-TBBPA-exp_predic-target
Caption: these networks is presented with human gene symbols. All TFmiR outputs are included within **Supplementary Table 2**  Click here for additional data file

Genes (115): WWC1 CSRNP3 MMP24 WNT3A ATP13A3 ITGA2 ONECUT2 IGF2R ANXA5 GIPC1 ANXA1 XYLT1 EVI5L KREMEN1 PLXNB2 PBX1 ANKRD52 MAP3K2 NT5DC3 SLC25A22 ACTC1 ARID4B TNFAIP3 DNMT3A KLF13 REEP1 TMEM64 ATXN1 SNX13 KIAA1549 SCD SBNO2 PALM2AKAP2 RARG ANO8 FKBP5 BMPR2 MAP7D1 TGFBR1 SEMA6B SGPP1 NR3C2 SLC12A5 SLC5A6 LMLN MID1 OTUD7B TNS1 SLC7A1 ADCY1 BBX PIP4K2A SOCS5 TMEM170B NAV1 RNF217 SFXN1 APBB3 SLC6A8 AGAP3 CDC42BPA SLC23A2 DOT1L CLOCK MAN2A1 GRB10 SH2B3 NFAT5 LCOR ENPP4 TLE5 DOCK4 ZEB1 NFIX TGFBR3 RHOBTB1 FAM20C ADRA1B GPC3 HIPK3 TMEM63B KLHL13 SPOCK1 CCDC120 VDR MAP3K13 KCNQ2 DAAM2 KLF7 EXT1 OSBPL2 SH3PXD2A LIFR MYO5A MAGI3 TET1 SRGAP3 ADAM12 MAP3K10 MAFK MAFG DOCK5 MXD1 DIP2B HIVEP2 PPP1R9A ADAMTSL3 FNBP1 PUM2 IRF2BP2 PDE4D DUSP10 ZNF704 PLXNA2 FOXO1
Column: Table_2.XLSX-TableS2_8-TBBPA-DBPE-exp_predic-target
Caption: these networks is presented with human gene symbols. All TFmiR outputs are included within **Supplementary Table 2**  Click here for additional data file

Genes (97): BBX TBC1D9B VDR ANO8 PDE8B RALGPS1 TBC1D22B CCDC120 DAAM2 NFAT5 EXT1 PTPN21 FNBP1 SOCS5 GRB10 TLL1 TGFBR1 IRF2BP2 KIAA1549 IGF2R TMEM170B ONECUT2 ANKRD52 PDE10A SH3PXD2A NFIX SNX13 LCOR SFXN1 TET1 ZNF704 NR3C2 GPC3 PDE4D DOCK5 NAV1 KLF13 ENPP4 ZEB1 LRCH2 RHOBTB1 CLOCK MAFK ITGA2 ARID4B MAP3K13 BMPR2 DNAJC16 PALM2AKAP2 AGAP3 FOXO1 WWC1 PIP4K2A CSRNP3 SH2B3 TNFAIP3 MAP3K2 DIP2B HIPK3 SLC12A5 PUM2 RNF182 PBX1 MAN2A1 RARG ATP13A3 ADAMTSL3 EVI5L DAB2IP ADCY1 TLE5 DUSP10 TGFBR3 DNMT3A RPS6KA5 OSBPL2 ABI1 MYO5A SBNO2 KCNQ2 HIVEP2 NHS AMOTL1 DOCK4 MXD1 MAP4 ATXN1 PAX5 LIFR MMP24 PLXNA2 XYLT1 SLC7A1 FAM20C MAP3K10 SEMA6B SLC23A2
Column: Table_2.XLSX-Table_S2_9-TCEP-exp_predic-target
Caption: these networks is presented with human gene symbols. All TFmiR outputs are included within **Supplementary Table 2**  Click here for additional data file

Paper: PMC8063052
